Gene lists read by software from the paper's tables and supplementary files (Rummagene). Names were converted to human gene symbols, whatever the organism studied; row order is not kept.

Genes (5): MAGEA10, MAGEA12, MAGEA3, MAGEA4, MAGEA6
Column: elife-48963-supp3.xlsx-Sheet1-Supplementary_File_3_MAGEA_variants_reported_in_skin_lung_and_pancreas_cancer_patients
Caption: the five MAGEA genes that have been evaluated in clinical trials (Figure 1C and **Supplementary file 3**)  MAGEA variants reported in skin, lung and pancreas cancer patients.Recurrent mutations of MAGEA3, A4, A6, A10 and A12 genes identified from skin, lung and pancreas cancer patients in ICGC, TCGA and COSMIC databases

Paper: PMC7164953
